Source: Rummagene, which extracts columns of genes from supplementary tables. Genes are given as human symbols even where the study used another organism, and not in the table's order.

Genes (8): OR1A1, OR1A2, OR1D2, OR2W1, OR5AC2, OR5M3, TRPA1, TRPV1
Column: foods-14-03570.nxml-Table_3-Receptors

Paper: PMC12563876
